Source: Rummagene, which extracts columns of genes from supplementary tables. Genes are given as human symbols even where the study used another organism, and not in the table's order.

Genes (6): IFIT2, IFNA1, IFNA5, IFNA7, IFNB1, IL1B
Column: jci-134-180983-s082.xlsx-Fig1E-Unnamed_1; jci-134-180983-s082.xlsx-FigS1H-Unnamed_2; jci-134-180983-s082.xlsx-FigS4B-Unnamed_1; jci-134-180983-s082.xlsx-FigS4C-Unnamed_2; jci-134-180983-s082.xlsx-FigS7A-Unnamed_1

Genes (7): IFIT2, IFNA1, IFNA5, IFNA7, IFNB1, IL1B, PRKN
Column: jci-134-180983-s082.xlsx-Fig1I-Unnamed_1

Paper: PMC11563675
